Paper: PMC11853992
Gene lists read by software from the paper's tables and supplementary files (Rummagene). Names were converted to human gene symbols, whatever the organism studied; row order is not kept.

Column: 12864_2025_Article_11392.nxml-Table_1-Genes
Genes (6): HAL, ALKAL2, GAPDH, CA6, MYBPC3, GPR149

Column: 12864_2025_11392_MOESM2_ESM.xls-Table_S1-Table_S1_Differentially_expressed_genes_between_male_and_female_B_gargarizans_Male_Vs_Female
Genes (504): E2F1, MMP24, PLB1, CERKL, SNED1, ABRA, NCAPH, KIF23, SLITRK2, KAZALD1, SELL, GPD1, TNNT1, RSPO3, ADAMTS13, NEK5, AHRR, E2F7, SH2D4B, SFRP1, CHRNG, FNDC9, BNIPL, CIT, SLC25A43, GAB2, KPNA2, SHROOM1, SDK2, CPO, GJE1, SLC1A3, EYA2, CERS1, EFCAB11, ULK2, CNTLN, SIRAL1, BMPR1B, NUP37, PTS, SOX11, NXPH2, CYTH4, KNL1, SERPINB5, LENG9, PRRT4, GPR137C, KIF15, ROBO1, FABP7, B2M, TMEM44, BARX2, GPX3, MYOM3, PLEKHG7, TPM4, ARRDC4, TBXAS1, KLHL38, SAR1B, LRRN3, SLIT2, KIF20A, TMEM278, KANSL1L, HPGDS, ACTN2, EPHA6, SERPIND1, BUB1, ANLN, SIRT3, WASF3, ACAT1, PLA2G10, MITF, AK1, PITX3, MYPN, LBH, KLHL29, ISL1, GALR1, ACE2, TMEM117, SYT17, MID1IP1, KCNC4, KIAA0408, SERPINF2, PROX1, METTL17, MYLK4, LRRC8D, AMH, ASB14, CD79A, NACC2, SUSD3, TMEM140, DCN, INKA2, ZBBX, TG, SLC25A34, ACADL, TUBA8, RASL11B, CLSTN2, BRINP1, SMOC1, KIF20B, GRHL3, CLIP4, TRIM29, TNFAIP3, EFEMP1, PPP1R3B, GDF7, AGBL1, ESM1, SMIM32, CPM, ADCYAP1, IGSF10, VRK3, ALDH1A1, DBH, ATP2A2, KIAA1755, RMDN1, ERICH6, PARP11, PLN, FOCAD, BHLHE41, PSME1, CIITA, SFRP2, PROKR1, ANO4, SCUBE1, OPCML, PEX16, XPO4, PRSS12, KCNN2, CHAF1B, OTUD7A, WSCD2, GREB1, TNNI3, CHRNA2, BNIP3, SHISAL1, CAMK2B, CA6, AQP4, PARP8, PHEX, AGT, STMN3, AGXT, CDYL2, PPP1R13L, DIRAS1, SLC7A8, NGFR, MASTL, GAP43, MFAP2, TRIM37, NEK2, ST6GALNAC2, TSPAN4, KY, SOCS3, HHLA2, COL1A1, ZNF385B, KCNN3, SIX4, SLN, TM6SF1, CCNA2, CDC42EP4, TNNC1, SLC16A5, ITGB1BP2, CELSR1, SLC25A53, IQGAP3, RRM2, NPB, PRIM2, DEPDC1, TYMS, SEMA4D, LRRC3C, UGP2, UGDH, BCHE, CCDC60, ATP2C1, LRRC4, CXCL14, PPM1K, BTG2, SLC4A4, OBSL1, SMPDL3B, BEST3, MYOM1, IMPA2, MYCN, PDK1, ADPRHL1, ASB2, CEBPB, ASB12, RAPSN, EPPK1, STEAP2, SGO2, BTG4, WDR62, DRC8, TEKT2, MBTPS2, EFCC1, HOMER2, IGFBP2, MDH2, SMYD1, MCM7, STBD1, BMF, MYBPC1, STARD9, CLU, WNT2B, IDUA, ARG2, DKK2, TBX15, SAMD4A, GGACT, KIF2C, PENK, CIMIP2B, COL3A1, MAPK6, TDRD9, LINGO1, GPR149, REEP1, ABLIM1, PIM3, PRKAR2B, HSD11B2, SLC24A4, GCHFR, LMNB2, PLIN2, PAQR9, NR4A3, SPOCK2, GIPC3, ANKRD1, SMTNL2, SLC24A5, SHBG, PDE4A, DNAH3, NAV2, CKAP2L, LPIN1, MAT1A, PROCA1, BCL6, PPP4R4, GRAMD4, RERGL, TOP2A, ACOT12, CFAP251, NLRC5, GABARAPL1, EGF, DNALI1, PSMB8, GLB1L2, ABHD8, TNFRSF11B, PPP2R2C, NCAPD2, SIX1, MYL10, GRIN3A, IKZF1, PNMT, FOXM1, CNDP1, IFT81, SPC25, BACH2, STPG2, LRRC27, CHRND, MAP2, MYLK3, SLC16A14, LARGE2, ZBTB7C, MYBPC2, ST6GALNAC6, ALKAL2, MCRIP2, APBB3, LMOD2, CHST11, MYOZ2, RNF207, ZBTB18, RAD51, DUSP28, WNT9B, MYOM2, CLEC19A, TMEM132E, RNF138, FST, AGPAT4, SUCLG2, TSPAN13, TNFSF11, GLDN, PMEL, NKX6-3, MYL2, MMP21, XDH, SCARA5, AMPD2, ESRRG, ATP8A1, PIGBOS1, TNS4, OSBPL5, ENDOG, PFKFB3, ZNF827, SLC25A30, ASB4, CPAMD8, CLDN4, FAM13C, HEATR4, TUBB3, IRS1, MUC13, ALDH1A2, SOWAHA, CAMK1D, MAD2L1, RAMP1, ICA1L, PAK1, MORN2, MCMDC2, PNPLA4, RANBP3L, WNT5A, TNNI1, LBX1, MRE11, AMMECR1L, NCAPG, PIEZO2, FGFR4, ADAMTS17, VAT1L, KLHL32, ALDH1A3, FAT3, FARSA, TMEM108, KIFC1, PRXL2B, CAMK2A, GPR160, RPRM, CORO2A, HOXA7, HTRA1, ENPP6, CABLES1, JPH2, PHYHIPL, MRPS11, C3, RGMB, FOXD2, LMCD1, CKAP2, TMOD1, MEP1B, DUSP6, SEPTIN12, SMIM3, GLIS3, MKX, B3GNT3, PWWP2B, PANX3, SYNC, DIRAS2, RAD51AP1, HK1, CD79B, XIRP2, TMEM158, CEP85L, GSDME, G0S2, MYO10, TMEM200C, IRF1, IL11RA, LEMD1, STC2, IRF9, NQO2, IRF8, VIT, NR0B1, SYTL4, CADPS2, CORO2B, LNP1, KCNAB1, CRISPLD1, KIF4A, ADAMTS8, MPPED2, CNTNAP2, STEAP1, OBSCN, ODAD4, MYH7B, TONSL, HSPB6, PRXL2A, ATP10D, GYG1, SERP2, HPDL, RASGRP2, SYN3, CBLN2, PSMB9, UPF3A, RAB36, LURAP1L, SLC16A10, SLC1A4, FGF10, ETV4, KIF14, NCAPG2, IQUB, CREM, CHAD, KIF11, UROS, ARC, HAL, HEPHL1, SPIB, PITX2, SLC46A3, CFAP74, UCHL1, PDLIM2, TMEM62, FRZB, LMO4, FGF22, MAMDC2, FANCD2, PISD, ZAR1L, AMPD3, MYBPC3, HPCA, ZPBP2, CCDC28B, TTK, FAM13A, ZWINT, UNC45B
